Paper: PMC10941480
Source: Rummagene, which extracts columns of genes from supplementary tables. Genes are given as human symbols even where the study used another organism, and not in the table's order.

Column: 12967_2024_5006_MOESM1_ESM.xlsx-Primers-Gene_hgnc_symbol
Genes (5): GAS1, HTRA1, KCNN4, THY1, TNFSF11

Column: 12967_2024_5006_MOESM1_ESM.xlsx-Biblio-Gene_hgnc_symbol
Genes (16): ADAMTS2, ADAMTS6, ASPN, COL15A1, COL1A1, COL3A1, CRABP2, GAS1, HTRA1, KCNN4, OGN, S100A4, TGFBI, THY1, TNFSF11, TSPAN2

Column: 12967_2024_5006_MOESM1_ESM.xlsx-Biblio-Network_target
Genes (5): ANO1, PPARA, PTGS1, PTGS2, SIRT1

Column: 12967_2024_5006_MOESM2_ESM.xlsx-DE_dataset1-hgnc_symbol
Genes (217): ABHD2, ABI3BP, ACKR2, ACOT4, ACOT7, ACTC1, ADAM12, ADAM9, ADAMTS2, ADAMTS5, ADAMTS6, ADTRP, AGAP1, AKR1C2, AKR1C3, ALDH1L1, ALDH3B1, APOD, AQP1, ASPN, BACE2, BCAS4, BEX2, C1QTNF1, C3orf70, CAPS, CCDC112, CCDC68, CCN4, CD55, CDKN3, CENPP, CFAP90, CFH, CHAC2, CHST15, CLIC3, CLXN, CMYA5, CNKSR3, COCH, COL15A1, COL18A1, COL1A1, COL1A2, COL3A1, COL5A1, COL6A3, COTL1, CPM, CRABP2, CRISPLD1, CRLF1, CRTAC1, CTH, CXCL14, CYP39A1, CYP3A5, DEFB1, DIRAS1, DNAH11, DNER, DYSF, ECE1, ELMO1, EPDR1, ERFE, EVI2A, FBLN5, FGF13, FGF14, FGF18, FHL3, FILIP1L, FN1, FNIP2, FOSB, FSTL3, FYB1, GALNT16, GAS1, GBP1, GDF10, GFRA2, GLRB, GNG7, GPC5, GZF1, HEG1, HELZ2, HEY2, HLA-DRB1, HRAS, HSD3B7, HTRA1, HYCC1, ICA1L, IRAK1, ITGB5, JUN, KCNK5, KCNN4, KCNT2, KLHL23, LAMB3, LDHD, LOXL1, LOXL2, LOXL3, LRRC8C, LY96, MAMDC2, MAP1B, MAPKAPK3, MARCHF2, MEOX2, MEX3A, MICAL2, MMP23B, MNS1, MPZL2, MSMP, MT1G, MYOC, NAV2, NDP, NGF, NKD1, NOVA1, NT5E, NTF3, NUDT11, NUDT18, OGN, OLFML2B, OMD, PAPPA, PCDHB4, PDLIM1, PDLIM7, PKN1, PLAT, PLAUR, PLXNA2, PPP1R14C, PRSS23, PSAT1, PSRC1, PSTPIP2, PTGES, PTGFR, PTGIS, RAB23, RAI14, RARRES1, RARRES2, RASAL2, RASSF4, RCAN2, RCC2, RELN, RPS6KA4, RPS6KA5, S100A4, SEMA3C, SEMA3D, SEMA4A, SERPINE1, SERPINE2, SLC14A1, SLC26A4, SLC2A12, SLC2A5, SLC35E4, SLC38A5, SLC6A6, SLCO3A1, SMOC1, SNCA, SOX11, SPEF2, SPINT1, SPMIP6, SPRY1, SQOR, ST3GAL6, ST6GALNAC5, STEAP4, SYT8, TGFBI, THBS3, THY1, TMEM59L, TNC, TNFRSF11B, TNFRSF18, TNFSF11, TNNT3, TPPP3, TPST2, TREM1, TRIM29, TRIO, TSC1, TSPAN2, TUFT1, UCP2, UROC1, VIT, VSIG10, WNT5B, ZNF138, ZNF385C, ZNF595, ZNF669, ZNF708, ZNF844

Column: 12967_2024_5006_MOESM2_ESM.xlsx-DE_dataset2-hgnc_symbol
Genes (190): ABI3BP, ACKR2, ADAMTS14, ADAMTS2, ADAMTS4, ADCY4, ADGRE2, AFAP1L1, AGXT, AMZ1, ANPEP, ANXA8L1, AQP1, ARHGAP44, ASPN, BASP1, BRSK1, C11orf91, C6orf132, CA12, CADM1, CAP2, CAPN6, CCR1, CCR7, CDH13, CDH2, CDHR1, CDYL2, CELF2, CFD, CH25H, CHRDL1, CHRDL2, CLEC3B, COBL, COL18A1, COL1A1, COL1A2, COL4A1, COL5A1, COL5A2, COL8A1, CORO6, CRLF1, CSF2, CXCL12, CXCR5, DIRAS1, DKK3, DNAJC12, DNER, EFNB3, ELN, EPDR1, EPHA3, EYA4, F2RL3, FAM78B, FAM90A1, FBLN2, FGF10, FHAD1, FSTL3, GALNT13, GDNF, GFRA2, GJB2, GPR158, GPR183, GRIN2D, HAO1, HEPH, HOMER2, HTRA1, HUNK, IGFBP4, IL2RA, ILDR1, ITGAX, KCNA1, KCNS3, KL, KMO, KREMEN1, KYNU, LMTK3, LOXL2, LPL, LRRC15, LRRC8E, LRRN3, LSAMP, LTF, MAMDC2, MAP2, MAPK10, MATN4, MCAM, MEOX2, MFAP4, MFSD6, MMP19, MT1H, MTSS1, MXRA5, NCAM1, NECTIN4, NEFM, NFATC4, NID2, NOTCH3, NOTUM, NPR3, NRIP3, NXPH3, ODAD3, OGN, OLFM2, OLFML2B, OSBPL3, P4HA3, PALM, PAMR1, PCDH10, PCDH18, PCSK6, PLCXD3, PLEKHG1, PLXDC1, PLXNA4, PMCH, PNMA2, PODN, POSTN, PREX2, PTGES, PTGIS, R3HDML, RGS11, RHPN2, RIPK3, ROR1, RUNX3, S100A9, SAMD11, SDK1, SEMA3C, SEMA5A, SFRP2, SHANK3, SLC16A6, SLC24A3, SLC2A12, SLC2A5, SLC8A1, SLFN11, SLFN13, SLIT3, SLITRK4, SLPI, SPARCL1, SPOCK3, SPP1, SSC5D, SULF1, SYNDIG1, SYT11, SYT8, TAGLN3, TBX3, TENM3, TET1, TGFBI, THBS3, THY1, TMEM119, TMEM150C, TMEM59L, TNFRSF9, TNFSF8, TPPP3, TRPM4, TSHZ2, TTC9, VAT1L, VCAN, VIT, XKR5, ZIC2

Column: 12967_2024_5006_MOESM2_ESM.xlsx-DE_dataset3-hgnc_symbol
Genes (415): ABO, ACADL, ACKR2, ACP3, ADAMTS4, ADAMTS6, ADGRL1, ADM, AGTR2, AJAP1, ALDH1L1, ALPL, ALX4, AMTN, ANGPTL2, ANGPTL4, ANGPTL7, ANO1, ANOS1, ANXA8, ANXA8L1, APOD, AQP1, ARK2C, ASPN, ATCAY, ATF3, ATG9B, ATOH8, ATP6V0A4, ATRNL1, AZGP1, B3GAT2, BAALC, BEST1, BEX2, BFSP1, BGLAP, BICDL2, BMP3, BMP8B, BTG2, C10orf105, C15orf62, C1QTNF2, C3, C3orf52, C3orf80, C4B_2, C8B, CACNA1E, CACNA1H, CAP2, CASP4, CBLN4, CD24, CD70, CDH10, CDH2, CDKN1A, CDON, CDYL2, CEBPD, CFI, CHAC2, CHI3L1, CHRNA7, CILP, CILP2, CISH, CLCNKA, CLCNKB, CLDN5, CLEC18B, CLEC3A, CLEC3B, CNMD, CNTN2, COL11A1, COL15A1, COL21A1, COL22A1, COL23A1, COL2A1, COL3A1, COL5A2, COL9A1, CPNE4, CRABP2, CRHR1, CRIP1, CRIPTO, CRLF1, CSDC2, CSMD1, CSN1S1, CSPG5, CXADR, CXCL14, CXCL8, DACT2, DBNDD1, DCXR, DDIT4, DEPP1, DIO2, DIO3, DLGAP2, DLL3, DMBT1, DNAH12, DNASE1L3, DNER, DPF1, DRC1, DUSP14, DUSP2, DYSF, EFNA1, EFR3B, EIF4EBP3, ELF3, ELL2, EMILIN3, ENC1, ENDOU, ENOX1, EPO, ETV7, EVX1, EXTL1, FABP4, FAM169A, FAM180B, FCMR, FCN1, FGF1, FGF22, FLRT1, FNDC1, FNDC10, FOLR1, FOSL1, FPR3, FRMPD4, FZD10, G0S2, GADD45A, GADD45B, GALNT15, GALNT16, GALNT9, GAS1, GASK1A, GATA6, GBP2, GDF1, GDF15, GDF5, GFRA2, GINS3, GJA3, GJA5, GJB2, GLUL, GNMT, GOLGA7B, GPHA2, GPM6B, GPR162, GPR3, GPR68, GPX3, GREM1, GRIA2, GRIN2A, GRIN2C, GRIP2, GSG1L, H1-2, H4C14, HAS2, HBEGF, HIF3A, HILPDA, HMOX1, HOXD11, HPN, HSD11B1, HSD17B14, HTRA1, IER3, IFITM10, IGF2, IGFBP1, IGFLR1, IL11, IL17B, IL31RA, INS-IGF2, INSC, IRF1, IRF4, ITPKC, ITPRID1, IZUMO4, KCND3, KCNG2, KCNH2, KCNK15, KCNN4, KCNQ3, KCNS1, KIAA1755, KIF1A, KIF5C, KIT, KLF15, KLF9, LAMC2, LBP, LCN2, LCTL, LGR5, LIF, LIN7A, LMNB1, LMX1B, LOXL3, LRRC15, LRRC70, LRRN2, LRRN3, LRRTM2, LY6D, MAFF, MAMDC2, MAOA, MATN3, MGAT3, MKNK2, MLIP, MMP1, MMP13, MMP16, MMP23B, MMP3, MMP7, MMP9, MS4A14, MSTN, MT1A, MT1E, MT1G, MT1H, MT1M, MT1X, MT2A, MTHFD2, MXRA5, MYBPH, MYO3A, MYOC, MYZAP, NAMPT, NCAM1, NECTIN4, NELL1, NELL2, NFATC2, NFE2L3, NMUR1, NOG, NOTUM, NOX4, NRXN3, ODAM, OGN, P2RY6, PAQR4, PAQR5, PAQR9, PCDH17, PCSK1, PCSK1N, PCSK2, PDK4, PDZK1IP1, PENK, PHC2, PIANP, PIM1, PIM3, PLAAT4, PLEKHS1, PLIN4, PLIN5, PODXL2, PRLR, PRPH2, PRSS16, PRSS54, PTPRCAP, PTPRZ1, PXYLP1, R3HDML, RAD51AP2, RAMP3, RBP7, REEP1, RGS6, RGS7BP, RIMS1, RIPOR2, RIPPLY2, RND1, RYR1, S100A3, S100A4, S100A8, S100A9, SBSPON, SCML4, SCNN1A, SCUBE3, SDC1, SDC4, SEMA3D, SERPINA5, SERTAD4, SEZ6L, SFRP4, SH3GL3, SHC4, SIX3, SLC14A2, SLC22A11, SLC27A2, SLC2A12, SLC43A2, SLC4A11, SLC6A15, SLC6A16, SLC6A20, SLC6A4, SLCO1C1, SLIT3, SLITRK6, SLN, SMOC1, SMOC2, SMPD3, SOD2, SOX11, SOX13, SPARC, SPHK1, SPTSSB, SRCIN1, SRPX2, SSC5D, STC1, STEAP4, STMN2, SULF1, SYT12, SYT13, SYT4, SYT8, TAFA1, TC2N, TENM2, TF, TGFBI, THBS3, THY1, TMEM132E, TMEM171, TMEM176A, TMEM176B, TMEM59L, TMEM63C, TMEM92, TMOD1, TMPRSS4, TNC, TNFRSF1B, TNFRSF6B, TNFRSF8, TNFSF11, TNFSF15, TNN, TNNI2, TNNT3, TOB1, TPPP3, TREM1, TSPAN11, TSPAN2, TTC9, TXNIP, UCMA, UPK1B, USH1C, VSX1, WDR86, WIF1, WNT16, WNT4, WNT7B, WNT9A, ZC3H12A, ZFAND5, ZFP36, ZNF835

Column: 12967_2024_5006_MOESM3_ESM.xlsx-UP_consensus_genes-hgnc_symbol
Genes (39): ACKR2, ADAMTS2, ADAMTS6, AQP1, ASPN, COL15A1, COL1A1, COL3A1, CRABP2, CRLF1, CXCL14, DNER, DYSF, GALNT16, GAS1, GFRA2, HTRA1, KCNN4, LOXL3, MAMDC2, OGN, R3HDML, S100A4, SEMA3D, SLC2A12, SMOC1, SOX11, SYT8, TGFBI, THBS3, THY1, TMEM59L, TNC, TNFSF11, TNNI2, TNNT3, TPPP3, TREM1, TSPAN2

Column: 12967_2024_5006_MOESM3_ESM.xlsx-DOWN_consensus_genes-hgnc_symbol
Genes (5): APOD, BEX2, CHAC2, MYOC, STEAP4
